Paper: PMC8725158 (part 1 of 2)
Source: Rummagene, which extracts columns of genes from supplementary tables. Genes are given as human symbols even where the study used another organism, and not in the table's order.

Column: Table3.XLS-Sheet1_SWFvsLWF_873DEGs-Gene
Caption: Click here for additional data file
Genes (858): NEIL2 UBA2 FNDC1 SLAIN2 SIKE1 P4HA3 PGP DCAF10 LRRC75B CLRN3 YBX3 ENTREP2 MLF1 ANKRD34C CNRIP1 CREB3L2 COCH GPR174 CISH BANP TLR4 NBL1 NCF2 RSRC2 CRYBA2 CRLF1 CLUL1 CCN5 GCN1 PHOX2B NUB1 PID1 TLR7 BOK SPTY2D1 GINM1 TMF1 PLAC9 RPL9 AQP1 CKAP2 IMPA1 ARG2 ZMYND11 MAFF GPR37L1 SURF2 AADAT CD93 NCAN CD274 TOM1L1 RAB11FIP4 IQCH NINJ1 IBA57 SEC22C MTURN PSMD3 EMP2 REXO4 IPO11 CFAP161 GRIFIN VSTM2L CCDC80 VSNL1 RCSD1 C3AR1 TVP23A CRYAB WBP4 NHERF2 CLUH DAP PDCD6IP UBE2H SEPSECS DNAJC16 XPR1 SCARF2 DMAP1 AKAP1 RSL24D1 LARS2 SSU72 DESI2 CASP10 GPNMB PCID2 IL2RG YWHAE KAZN ANKRA2 CX3CR1 ROPN1L PPP4R2 NRIP1 ALS2CL POU1F1 TRAF6 RNGTT AMBP CDX2 RBBP8NL EPM2A TMEM59 PEX7 MYD88 LGALS3 DHRS3 SYT8 SETD4 GCHFR NDRG4 SENP2 PFN2 CACNG3 PLPP2 EXOC5 PRKAB2 ARSG GSK3B BACE2 JARID2 STC1 NLK LSM11 F9 MYF6 FIBCD1 ABCB9 PEX3 KNG1 CCL4 RBM20 CMTR2 SYT11 CFTR NADK2 KLHL30 RUNX3 MRPL39 SLC25A16 CLPTM1L DRC7 SGSM3 TAS1R3 MMS19 TSC2 ASPG RHOV NCDN AMER1 POLRMT TRMT1L RSPO3 MACO1 ZFP64 DCAF1 FBLN5 FAM114A1 SNX4 CCND1 SCCPDH NDUFAF1 RPA2 CDK7 NKIRAS2 MEAK7 SPATA46 CGGBP1 ATF6 CCPG1 ZCCHC9 ID3 ANP32E P2RY6 PARP12 NDC80 CHMP5 PLEKHF2 CYP24A1 PTPN7 EVC2 NKX6-2 RCL1 BAG5 VPS50 CTCF HPGDS GATA6 CCR7 TVP23B SLC10A7 LCA5 TM6SF1 IFT81 AGPAT5 PPP1R15B SLC35B2 RAB23 TNFRSF13B GALNT15 RNFT1 PHACTR1 NKAIN4 DOK5 CRTAP ZNF512 TAX1BP1 PHYHD1 TRMT10C RAB40C GJC1 DDB1 TTLL4 MRPS7 EGFL7 LCMT1 SIK3 ADGRG2 MAP3K7 FBXO3 LMBRD1 CLCF1 CENPP SFPQ ADGRL4 STARD4 DNAJC12 OLFML2B DUSP15 NARS2 TAGLN TLR5 CCM2L CAMKV ARRDC2 LSM4 CTHRC1 SETDB2 RSPO1 CWC25 MED9 CCNT2 PSAP SRGN VSIR WDR6 LYPLA1 GPX8 HOXD9 PGR GNS XPO5 GPR180 MLXIP SUFU TERF1 DONSON CERKL TARBP1 STXBP6 KAZALD1 RAMP1 DDX41 SARM1 STX17 RBM48 PACC1 GLDN CCDC77 RABL6 CCDC125 PASK HOMER3 HDAC8 MSX1 GJB3 AHCTF1 TSPEAR SLC46A2 NFXL1 NRSN1 DTWD1 MSI2 RELL1 USP1 SRM RAB32 GABBR2 ADGRG1 ZP1 ITPKB AACS RGS8 RBBP5 SLC25A43 XPNPEP1 GASK1A KLHL11 C1QBP SIRT4 TAB1 IFIT5 SLU7 UNCX TCP1 OXTR UGP2 TRMT2B ANKS4B HAPSTR1 CEP97 MAP3K8 SACK1C PALS1 RAB17 NTS CAMK1G TRIM54 IL10RA SELENOO FAM171B OSCP1 DCAF7 SUZ12 MSANTD3 SNX12 THY1 EEF2K TMED8 RAVER2 MPZL3 QRSL1 MED15 TULP4 NDUFAB1 STX16 SNX3 GALNT7 FRA10AC1 DAPP1 DNAJB4 ANXA7 KDSR HADH ZNF148 EOGT NECAB1 SCYL3 PSTPIP2 CLEC3B ADAMDEC1 PGRMC1 ANKRD10 GFRA3 ESAM MAPT USP31 ARL8A RPL7L1 RXYLT1 SPATA7 GID8 NEIL1 SPDL1 EDNRA FGF5 CHST8 PPP1R8 SVEP1 ARID5B GRB2 RAMP2 SH3RF2 LMX1A GPATCH3 SACK1B HOXB5 ATP6AP2 VPS36 SREK1 LARP4B RTF2 CRELD2 FOXB1 GPR157 IFT57 MYNN GDF9 PHF14 PTPN2 LDAH SEC63 PRDM2 STAT5B PI4KB RGP1 RRN3 GZMA NPBWR2 ELOVL7 CEP164 HSPB1 WDR45B ARHGEF39 WDTC1 PAXIP1 JCHAIN ACTR2 WHRN RIPK1 DOT1L MMP11 TLCD2 SENP7 CHST11 SLC2A5 LPCAT2 SHQ1 FAM117B DDIT4 RGS20 RALB BARX1 CEBPD MAF CACHD1 CD80 ZDHHC7 CERS3 MEF2D ERCC4 TGFB2 GALC WASL INKA1 VTN NAPG AMDHD2 LIF RAB2A NKX2-3 EPGN CCDC3 HEPACAM2 RBFOX2 CRBN HIVEP3 ESD ORC5 RAB14 ABHD3 CLCC1 ANKRD9 PRKX SYT4 MEOX2 IL1B IFITM5 PEX1 ATP5PB TRAPPC12 FHL1 BARHL2 TMEM150A TCAIM VDAC1 PAIP1 SYNGR2 CAV2 GATB G6PC2 PMM1 SNX30 PDGFRL MCRIP1 CMKLR2 PCK1 TRIM71 ACKR5 EIF4B RASSF9 SLC30A8 FAM181B TGM4 STON2 HS3ST5 HPDL RBM26 ZAR1 MILR1 LPP THPO MINDY2 CPD P2RY14 LIG4 PNN IHH FAM167A C1orf21 MRAS HSD17B1 RAB33A SMC6 SSPN AQP2 TNFAIP3 PRDM8 DIPK2B SYCP3 ZC3H12D PES1 MPP1 HPS3 MMP7 ANKEF1 LIG3 PROKR2 PDHX ASPSCR1 GAP43 CDK9 CEP126 TNFRSF18 PLP1 NMRK2 MEMO1 ST3GAL3 PTDSS1 TMEM60 VIPAS39 AGRP TAGAP MED19 FHL3 GRPEL2 FUBP3 GDPD2 AGBL4 ASS1 ASAH1 CFAP99 APTX SHCBP1 LONP1 GADD45G ABCF2 NPNT ANGPTL4 IPMK CCNY CYP17A1 ST6GAL1 CRIP2 MELTF FST SLC7A6OS SYBU GSG1 TUBGCP4 TCF21 TNFAIP8 BRMS1L PDXK RRP1B TRAPPC11 TPD52 CNN2 ENAH BROX COBLL1 FOS ITPK1 SPI1 FASTKD3 HMG20A DZIP1 DISP3 ZHX3 NUP37 RNF123 HERPUD1 INTS15 EVL LZTS3 NOLC1 AFTPH ARHGDIB MVB12B CCNE1 TMEM255B MPV17L2 SHLD2 KTN1 SKOR1 SUCLG2 CFAP57 PDXDC1 VASH2 SLC35F3 RBMS1 CASC3 ZYG11B BCKDHB PUS10 OBI1 TFDP2 PATL2 PHGDH SRPX IL1R1 GLIS1 CYBA TSNAX CNP VPS25 NUP107 NCF1 NUCB2 PRTFDC1 OSER1 SYNPR FAM149A TNS4 TRAF1 DTX2 EIF3J TXLNB RFESD CTSE TRDMT1 SUPV3L1 IRAG1 LRP2BP UBE2Z GAMT KIF24 ATP1B4 PRSS57 TMX3 MTF1 BTG4 DUSP1 ENG SNRNP40 CEP120 SLC2A13 PNPT1 PTPN22 BBS2 MRPS27 PIDD1 ENDOV ABAT CDK6 BUD31 KIAA0930 RPN2 UNC50 SHE RAB3IL1 STAC DHCR24 SCAMP1 PRR5L PTCD2 HBM MCM10 CEP162 CEBPB CCL17 MYF5 CCNG2 MAP1LC3C SLC18A3 BICC1 VAMP7 FN1 EIF3H SLC29A4 TICRR INTS13 C1orf50 COG6 AAMP USP45 MFAP3L TUBGCP5 TECRL TNNI1 QSOX1 CCL5 COL25A1 ALG5 FRRS1L TTC34 NHERF4 BRS3 PLEKHG5 KLF2 PPIC KAT7 ALX4 PDPR FAIM2 NSDHL TBXA2R TNNI3K CCDC117 C2CD2 ADA NARF TBC1D15 SERAC1 FABP5 TRRAP TMEM106B HOXA2 TREM2 ZC3H15 EFCAB10 IL1RAP NABP1 ZBTB33 ADM SLC16A6 ARL5B TANK SELENOI STRADA BCL2 CA7 UTP25 VAC14 RBP4 KLHDC10 RASSF1 NMUR1 DYNLL1 EXOSC3 CALML3 TMPO GIN1 SP4 SLC25A42 DRC9 NHLRC3 PSKH1 SGCE ARFGEF3 LSP1 DEF6 GDAP1L1 MGLL HOXA13 MFSD2B COLEC10 NUCLEOLIN GRAMD1C MYL2 ALDH1L2 BPNT2 CEP43 FAM131A CPLX1 CALHM2 NR0B1 FAM78A HGSNAT BAIAP2L1 ETFDH HBA1 MON2 IFT74 ACADS TRERF1 RAB22A C1orf159 BLVRA IL18RAP USP14 GPN3 RCAN2 MEF2A FAM91A1 WDR4 GLDC SAMD11 MRPL40 MDFI CDR2 EVA1B SFRP2 RNF166 EMILIN3 SLC22A15 DACT2 CORO7 TWIST1 PIGQ FBXO9 CRNN TAL1 SOAT1 APOLD1 TMOD1 CHRDL1 PALM2AKAP2 SLC30A6 LDHD CFAP77 MSH2 GNG4 GPA33 GMNC RMI1 TYW5 PPM1M AGPAT2 ELOVL1 GSC SARAF PAFAH1B2 AGA RAB35 OTOL1 TRAF3IP3 PHACTR4 RILP SPP2 TUBGCP6 NOD1 PTGFRN BCL2L13 DGCR6L PHLDA3 SLC2A9 STAR DNAJC1 MPHOSPH8 PIGT DNAJC15 UMOD PLBD1 CYP4V2 NCF4 RSAD2 KIFBP RMDN1 ZFP36L1 ZNF319 RAP2C FAM180A GFI1

Column: Table3.XLS-Sheet2_LWFvsSYF_530DEGs-Gene
Caption: Click here for additional data file
Genes (524): NAPG MTG2 AUH COP1 LETM1 FGF13 DHRS11 FMOD CRYAB HBEGF VWA1 PARP12 PSMG2 HOXD10 SPTY2D1 NHLRC3 ALG5 ZBTB33 CHST3 PIGA RBFOX2 GCAT TNFSF10 SEPSECS TGM4 ISCA1 WDR45B PINX1 NIPA1 CREB1 NOP16 TMEM14A MLXIP CRIP2 RBM33 GJC2 GPRC5B PCIF1 CADM1 RSPH9 RPN2 TRAPPC2 C1GALT1C1 DUSP15 RGS12 MTMR14 GTF3C5 TOMM34 KDSR NIBAN2 RECK CTTNBP2NL EDARADD GPR162 QSOX1 NUP37 VWC2 CDC45 SLC25A42 CASS4 GLIS3 CD82 BUD31 RIPK1 GRPEL2 KARS1 EIF4E1B KCNIP2 SPG21 GFRA3 SMIM19 LIN54 YWHAE IGFBP5 TRIM14 FBLIM1 BLVRA PHLDB2 ASB2 ADPRM TMEM9 IYD RBBP5 WDR6 SLC45A3 CDHR2 RRP1B DET1 ARL4C UFL1 TAL1 HIC1 PRKAB2 PTPN7 RAB30 GPC3 SPRY4 PLPP3 DRD4 GTF2H1 CPD BROX ETS2 SHLD2 HAUS8 DNAJC10 MTRF1 TMCO4 FGD6 LY6E CCNE1 TIPRL AGTR1 GPRIN2 SPP2 LPAR3 CTCF NGLY1 LPAR4 MYBPH JAM2 MYL2 CHST12 UTP4 GPHN TMEM39A FST OBI1 UBC RAD23B TMEM177 GATB BPGM SLCO3A1 SCAF11 TTC34 METTL2A MAMDC2 DNAJC16 ARFRP1 NUCLEOLIN ST6GALNAC3 LSM11 ARHGDIA LDHD GUF1 ICOS JDP2 HCRTR2 CLIC2 PLAT KIF24 HSPA13 ANKS6 ARHGAP15 HEMK2 MAF PLEKHA2 USP48 RAB11A SYNPR CHIC2 FGF22 TIMM10 WNT6 ZW10 BMPER D2HGDH ZNF319 DCAF7 DALRD3 BCKDHB AGR2 TAT RERG MXRA8 ALAD PNPT1 SP5 NARF SCAMP2 SLC3A1 BAIAP2L1 RUNX2 RBP4 OTOP1 CDX4 JARID2 B3GNT4 CNPY3 MCAT STAC PYCR1 SLC67A2 ELMOD1 GNG11 BLOC1S5 NFYA DISP3 TRMT61B ATP13A1 TRAPPC11 DNMT1 SH3KBP1 TAB3 CDK7 PPP1R21 TRIM23 PRPF38A SSU72 PRDM8 PTPDC1 PPP1R3B NARS2 TLCD2 CLDN1 TRMT1L DRC2 PAXIP1 AAMP IFT74 MBP CHEK2 AK2 PTTG1 GLRB PUDP BEND3 CDADC1 DNAJC17 ATP6V1D NSRP1 HS3ST1 IFT25 QSER1 GSTCD SHQ1 PPP1R15B PLPP7 PCSK7 EIF2S2 ARMC9 GDF3 TAX1BP1 CYB561A3 SNAP47 DRGX GOLM1 TMEM200A SLC35B2 PRR5L IFT81 HSPBAP1 TFPI2 VSTM2L FAM91A1 RSRC2 ARFGEF3 SYTL3 IL11RA ITPKB KDM1B HGSNAT CHMP1B GLT8D2 DNAJC12 ARHGAP28 GDF10 EXOSC10 TMEM116 GTSE1 SUMF1 PCDH15 MELK NCS1 SLC15A5 ARHGDIB ABCB10 UBE2H CCNH TMEM125 APOBEC2 GSKIP PKNOX2 DSTN BCL2 MXI1 SYF2 BORCS5 TRMT61A ENDOV PLD4 CYGB SIK3 FN1 CAV2 OSTN DNAAF1 NBR1 DOK7 DCAF6 TNNI3K ATP1B3 WDR17 NOB1 SNCAIP EVC2 SH3BP2 FANCA QDPR NSUN7 LIG4 NOLC1 INTS15 AVPR1B TMC6 GFI1 VPS51 CRYBA2 CCDC77 TRAF1 LCMT1 CEP95 GOT1 MYCL CLDN19 EFCAB7 CDK9 CAPN13 IRF6 PRIMPOL CDPF1 ID2 GLG1 TXLNB FGF8 RIPK4 RELL1 PHACTR4 RABEPK OXTR PDHA1 ANKRA2 C2CD2 NDE1 MTO1 PLEK NUP43 INO80D CLN6 ANAPC1 PTHLH NCBP1 GAN EAF2 PIGU TMEM203 TRAPPC12 MELTF SCYL3 HDAC11 IRAG1 MAD1L1 P2RX6 HOMER1 MTIF3 SLC16A2 GSS GPR63 CSRP2 CDC42EP1 LMAN2 BMP2 FAM171B PSTPIP2 PHRF1 HBA1 COG1 TC2N GJA3 NBN NUDT14 LPL ITIH5 PSKH1 WDR47 FITM2 PLCXD3 SMO FBXO30 CEP126 KDM1A AKIRIN2 CASP3 FKBP6 AASS TGIF1 KAT7 FAM120A GALR3 IGFBP4 PRKACB ASPSCR1 LSS SNX30 MCMDC2 PCYT1A AFTPH THSD1 COG6 BTG4 COL25A1 CHST15 P2RY1 SOST FGFR1OP2 TAF3 SLC38A9 ASXL2 C2CD3 NPPC SIKE1 CYP17A1 PAX1 PCGF5 MRPL39 LONP2 REXO1 ERCC4 BMP15 B4GALT4 PARP3 LSM1 HTATSF1 EPHX4 RND3 CEP57L1 DIPK2B ALDH6A1 CYP39A1 CEP162 MAD2L1BP SYT11 RHNO1 SNX19 ALOX5AP DNAJB5 UBE2B ARRDC3 NDP RFTN1 XPO5 PTGDR IL17RA LZTR1 PRLR PPM1M LAD1 ZBTB44 TSC2 WASL SP4 KLHL18 NOD1 RNF150 MLF1 TTC27 PLA2G12B TSPAN18 ENTREP2 MLH1 SLC32A1 GPN2 LONP1 ILDR2 UBE2G1 SPRYD3 PLAG1 ETNK2 GK5 FBXL7 DDX49 RBM7 INPP5J PEX11A NR3C2 CCNK SLC25A33 RBPMS2 PAIP1 PSMC1 PAK1IP1 KIF14 ASNSD1 CNRIP1 WBP1L HEPACAM2 WTIP SYT4 P2RY6 ETFDH CYP4V2 NTPCR CREB3L3 PUS10 PALM2AKAP2 SLC7A14 BACH2 BSPRY OPA1 DAGLA MED15 IMPACT GDAP1L1 NDRG4 HEY1 TRAPPC13 TP53I11 MED18 GLIS1 AMBP MUTYH TRMT2B DESI1

Column: Table3.XLS-Sheet3_SYFvsLYF_602DEGs-Gene
Caption: Click here for additional data file
Genes (592): ASB9 ARHGEF39 CCP110 GINS1 NDUFV2 AMBP ZNF365 LIN7C STX8 IYD BRIP1 BMP2 VEGFA HORMAD1 COBLL1 TAF4B TGIF1 PMM1 CCDC3 PNPLA2 SLC32A1 TMEM45A MGP ID2 ETS2 CSTB SETDB2 EXOSC10 SCGN ANKRD9 PRDM8 SPART GRPEL2 GJC1 SIGLEC15 ALYREF LONP1 RBM48 BATF3 GOT1 HCRTR2 LAPTM5 SPRYD3 ATP6V1D GALK2 HBM CDC45 ZDHHC23 DHCR24 GDF3 QSER1 CAMKV RALA REC114 SPRED2 SLC35G2 GATA4 SLC7A14 TEX9 FGFR1OP2 ATP13A1 WASHC5 C15orf40 YIPF5 NGLY1 RBPMS NFS1 SPAG6 TMEM144 HINFP ACTR2 EMP2 EGF HIBCH TAF3 NARS1 TMEM177 IRF9 ARG2 NEMP1 TRIM29 PHAX ZC3H14 GSTCD SOBP PARD6B VIT TMEM14A SARAF PRIMPOL APOBEC2 TRIM59 PLPP7 UBL3 SRSF10 ATG10 ANKRD24 SLC25A34 ARRDC3 TRAF2 CCDC112 USH1C FBLIM1 AKR1A1 CRELD2 MRPL1 FST MSH6 OLFML2A SLCO5A1 RPS26 MICALL1 WBP1L PSMD6 LRRC40 FAM167A PRRG3 ZBTB20 BCL6 PHLDB2 DHRS3 GNE LMAN2 TRIM7 UBE2B CFAP70 CFAP58 POMK CIDEC CEP164 WDR17 PRSS56 LYPLA2 RFFL AMT TAF9 PDPR JDP2 SLC30A6 GTF3C5 OPRK1 SLC25A44 GPN2 TVP23B OTOA HDHD2 RBFOX1 OCSTAMP C1GALT1 NFYA WASL GLIS1 P4HTM PRKAB2 SLC25A19 TRERF1 PDAP1 BEND7 USP40 RNF123 LSM1 PAN2 GSKIP VAPB SLC7A5 USP48 MON2 ZBTB24 RBM43 SMARCB1 NPRL3 ZDHHC1 MRPL40 ATG13 BCHE VPS51 FRS2 RCC1L ALPK1 UNC50 IGFBP4 TPM3 KDM1B RASSF2 HSD17B1 CXXC5 KCNK17 DMTF1 SCYL3 GDPD5 ZCRB1 TC2N RAB3GAP1 PDHA1 TTC39C WASF1 RSPH9 MAP7D2 ARPC3 MRPL33 PIGA MEIG1 MTMR12 TLCD2 GLIS3 DNAJC12 VTN PARVG PIK3AP1 NFKBIA GMPR ISM2 CEP55 SUMF1 SLC49A3 TUBGCP6 BORA NUP43 RAB30 AFTPH LDLRAP1 CFAP100 PEBP1 FAAP100 GMEB2 SEL1L3 KIF14 SCAF11 P2RY6 TGM4 TRAPPC12 FBXO41 CH25H SLC67A2 CYBA CA10 MAD1L1 LDLRAD3 MIGA2 ADCK2 HBEGF PLEKHA1 DNAI4 COQ8A RP9 TMCO4 EDA CDH13 ENG PIP4P2 NCLN UTP4 KLHDC2 SIL1 FUBP3 LCORL MTO1 MTF1 PRR5 HDAC11 BLZF1 CD3D SOSTDC1 ITPKB FGD6 BCKDHB INF2 PALM2AKAP2 ARHGEF12 NPAT CAPN13 MGST1 TEF FGF5 PCSK7 DBR1 SLC31A1 JCAD CDC7 SHQ1 CCNT2 ASRGL1 TMED8 LZTR1 GPR68 HSPB1 DUSP14 MLLT1 CENPU GAREM1 UMPS NLRC3 MARCO SYT13 ZC3H6 AGPAT5 CDHR2 CUL1 IGFBP5 WDR41 LIG4 CHGB HMGCR CCDC66 GSS HBA1 TMEM39A DONSON SNAI1 GNG4 GPR162 HS3ST1 ANXA1 LETM1 LPCAT3 LEF1 CHMP5 ESCO1 PIGB DTL METAP1D DMGDH IFT122 MIP DCTN1 CYP26A1 PDCD2 ZBTB43 CYB5D2 EFCC1 GK5 ST3GAL3 PALM ARFGAP3 MYC FGF8 ZAR1L CRYAB SETD2 FAABTP TCOF1 WWOX NBR1 G2E3 TMEM263 ATF6 CDKL5 SLC40A1 ZW10 DDX59 PPP1R16B FBLN5 ORC5 CENPT TERF1 FBXO30 CDC42 SETD7 MRPL3 MLLT3 PTPN2 C2CD2L SAMD11 CAPS2 EEFSEC RNF43 GOLM1 KARS1 LRRC42 CGRRF1 RAB22A SGCE SLC16A2 IRAG2 EIF2S2 SRPX2 HOXD10 GDAP2 CDKL1 CCDC90B ITM2B RCSD1 DAO IPMK STRA6 NMNAT3 PLEKHF2 NUFIP2 COPS7A CEBPD RPP30 SLC35A3 EIPR1 DDAH1 PRMT3 AREL1 HOXD11 ELMOD2 PLK1 PSAP NT5C3A TRMT1L ASB12 NUP58 NFU1 ZC3H11A HTR5A SLC35B3 HEMK2 UCHL5 COP1 C1GALT1C1 CACNG3 CLMN INSIG2 RBM33 ABHD17B NXN GDF9 PCID2 PGM3 JCHAIN CREB1 ALAD PRPF38A KLF5 MPHOSPH8 FGGY UFL1 RCL1 GTPBP10 KIAA2013 PIM3 SNX4 POFUT1 TOLLIP MCRIP1 RASL12 MEA1 CHST15 CDH5 ATP6V1G3 RPN2 CTTNBP2 GATB UBE2H IL11RA TTC34 PUDP SARM1 ABCG5 CCNYL1 ATP5F1C SERINC5 SMARCAL1 PGR HMGCLL1 COPS8 MYNN SNAP29 WDR4 SNX19 NSDHL ABCB10 CPZ KLHL15 DKK3 ABRAXAS2 FBH1 SKIL GAMT TMPO COPB2 IL1B ENAH JAM2 SPAST PIGS NSUN2 TBC1D20 CHRDL2 GHRH TNFRSF13C SRF INTS15 GLDN TTYH2 CDK7 ENKD1 LAD1 AAMP CCNA2 BLOC1S6 PLPP3 OGN SOST DPYD NUCLEOLIN CLN6 ABCB7 NCOA5 TTC27 ABAT RNPC3 TAGLN GALM OSBPL9 GPHN SKI ALKBH3 GEMIN2 TMEM106B TSC2 RAD23B VSTM2B MCAT GTPBP6 GIN1 ESPL1 SEPSECS SLC25A15 ATG7 GADD45G SPTLC1 BSPRY RUNX2 PPT1 RHOG PCBD2 CA7 IMPACT KLHL33 UCK2 TSPAN18 GALC ANOS1 DNER PGPEP1 VEGFC PTGDR CGNL1 KIF9 SPP2 FANCA SLC45A3 DEK DTX2 NSMCE1 SLCO3A1 LRRC34 UBE2G1 SAP30L ADIPOQ BRMS1L NUDT14 GCAT FGL1 WNT6 SYT4 SASS6 IL17RA IGSF21 PINX1 ARID5B SRI CUEDC1 CEP43 KBTBD11 SETD1B CYGB NCS1 MYO6 CUL5 FHL3 FAM221A COL8A1 ARMC3 TFPI2 SH3BGRL2 HAUS8 HSD3B1 CCNG2 GPRC5B MTFR1 IRAK4 GXYLT1 FHDC1 HNRNPA0 USP7 GALR3 FEZ1 OGG1

Column: Table3.XLS-Sheet4_LYFvsF5_1088DEGs-Gene
Caption: Click here for additional data file
Genes (1068): SPAST GLIS1 OSTF1 APPBP2 GPC3 FBXO30 IL17B SLC30A6 PDIA5 UBE3D ABHD5 DCPH1 HIC1 UBR7 TDP2 HSD3B1 ACOX3 MTX2 KIF25 EXOC3L1 LIG3 SNAP23 KLHL28 PCGF5 TTF2 SPRYD3 SHMT1 SMPD3 DLX1 ADNP2 MMP13 CTIF VDR GAMT ANKRD24 RCAN2 UBXN2A THRAP3 PTGES HGFAC HM13 ODF2 ARF4 L2HGDH NUDT6 QRSL1 TSN ARIH2 LCP2 RAI1 SGTB GJA3 DGCR6L RXYLT1 PGGHG GATAD2A VAT1 POU2F1 AMT DNAJC18 SLCO5A1 G2E3 NAMPT RAB5C APOLD1 GATB SLC25A19 RFLNB FAM177A1 HOMER3 FST GTF2E1 RACGAP1 SIRT6 ELOVL4 STX17 CCNT2 LPL PRDM2 DDRGK1 SPCS3 RNF141 AQP1 PRR5 MMGT1 DTL FGF12 TRIM37 HEY2 SS18L1 ALS2 KCNIP4 CINP RGS16 LPCAT3 BIRC5 RBM20 CENPL TFDP2 F2RL1 CASK KHDRBS3 SF3B3 CNN3 STAC ASB3 CYP17A1 TOR2A NCF1 PCIF1 POMK FGF14 POLRMT CCDC117 ARL4C GREM2 TBC1D20 DPH5 EMG1 PDCD7 EXOC7 TUBGCP3 SLC16A10 RSU1 MMP28 CLDN23 CEP95 RELL2 RBM25 CLUH NOTUM RPSA SRD5A2 DCK JMY NMNAT3 RAB3GAP1 NDUFB2 DRAM1 GCM2 TIMM21 HERPUD1 SERPINI1 NUCLEOLIN IRF9 CGRRF1 CAT FIBIN SMU1 EMILIN3 NT5C3A RAB18 RNF138 LSP1 CYGB UPB1 HBP1 ITFG2 TMC5 CBLN2 TMEM125 CHMP6 RASL11A WNT6 EIF2AK1 DUSP4 SLC25A15 RPS8 ZCCHC10 LBH AGA SLC35B4 RIOK3 LIF SGSM3 CENATAC ATP1B1 ENAH SHQ1 SLC35A1 TFPI2 TRMT1L POLR3F CFAP99 TGFA MSTO1 TOB1 TRAPPC12 MGST1 VAMP7 PPP1R2 PDCD6IP PLEKHA5 TEN1 SURF4 SLC31A1 CDC50A MIF ANP32B SNX19 SMC3 COLEC10 SLCO3A1 SEC16B SPAG16 EIF4E1B GIN1 CMAS NHERF4 MYCBPAP HADHB SNRPC TOM1L1 SEC22B VSTM2B CCNK TNNC2 GPR37L1 NUB1 MACROH2A2 CD3D KBTBD8 JCAD WBP2NL ADHFE1 FH SLC29A4 WNT8B IL1RAP CHMP4B ARL6IP5 RBM26 WASL DAG1 SYT4 MFSD11 GLIS3 KLF15 PABIR1 CREB3L3 JMJD6 CDC73 FPGS PES1 DNAJB4 FOXO1 RNF149 EIF4G2 GLT8D2 JCHAIN UNC50 JAM3 MRPL39 NECAB3 QKI CYBRD1 TMEM263 DHRS3 CLTA DUSP29 DCBLD2 GPATCH1 ID2 UQCRQ CSE1L CDCP1 CDH17 PTEN ZNF704 CLPTM1L GSC WDR41 PAN3 GNG11 SEH1L TMEM192 EXO1 CCNA2 FUT8 NUS1 UMAD1 LMAN1 GEMIN5 APLP2 PEX3 TRAM2 OASL ECHDC2 CAAP1 POFUT1 GLYCTK GALNT7 PPM1D TECRL VPS37A WBP2 FECH NIPAL3 RBBP8 CAMKV YIPF4 PIAS4 ACBD5 AKAP17A ACER3 BEND7 DKK3 TRIM63 PUS10 TMEM144 VTN CCDC80 ALYREF WAPL INF2 PLEKHO1 ZCCHC9 SLC32A1 LRRC40 XPNPEP1 RSPH1 SBK1 VSNL1 PIGQ CCNI CYBA UBA2 RPAIN RAB17 PAFAH1B1 VEPH1 TRMT61B ABCB10 PGM3 IMPACT MDFIC SIL1 RAB11FIP3 DNAJA3 RFTN2 PPIF RPL15 SSPN WIPI2 CDK9 EIF4B GLB1L2 TMEM208 NFE2L1 IPO13 DUSP14 ZFP36L1 TMEM39A ASMT SPCS2 ALKBH3 GNG4 ETFDH MRAS LEMD3 MNS1 SLC12A9 RPS11 ANKRD49 CA9 BLOC1S5 CHST12 PTDSS1 ST6GALNAC4 PARD6G COBLL1 RPA1 STC2 NFYA NUF2 ZNF518B KLF3 ARSG NOVA1 MRPL1 GOLGA5 SURF2 FGF22 MTF1 RPS27A CIDEC UPF1 CHMP7 HPDL LAMTOR3 SLC16A5 RIPPLY2 GPR68 OTX2 ALS2CL PLPPR5 ABCF2 PTPN9 PARD6A ZNF385B SAP30 GJA1 CYP46A1 PPP4R4 CCDC93 SLMAP PPT1 EMILIN2 CRTAC1 IL10RB DCAKD ZMPSTE24 GSK3B MTIF3 TSPAN18 ARMC9 UPK1B MED28 EIF5B MCM2 MAFF GALNT15 VIT CLBA1 RTN4 SPARC PDLIM7 GALC CIB2 IMPA2 FAM20A PCMTD1 KLHL38 TMX3 SENP1 MELK SLC7A4 ZC3H14 SLC35G2 ABCB7 RALY VAPB ZP1 IARS1 ITGB8 RAB2A SBDS GTF2A2 SERHL2 BNIP3L CEP44 TP53INP1 PARG AGFG1 RNF123 SYAP1 AKR1D1 NR1H3 EVA1B RMDN3 MINAR1 GDPD2 ZDHHC7 DUS4L RPS3 FBLN5 RASSF3 SEMA4B TMEM222 KBTBD12 NME5 RAB20 BATF KIF15 PJVK HNRNPH3 FMOD TMEM72 PCBP4 ATXN1 HSD17B12 ARRDC2 GTPBP6 AFTPH MED31 UBTD2 WASHC5 CNOT10 FOXN4 TATDN3 CKAP2 BEND5 BARX2 CEP70 TRAPPC13 TSEN15 ANXA13 CA7 HABP2 CLMN NKX6-2 MRPL48 SLC8B1 GGNBP2 PPM1F ARID5B ECHDC3 OSER1 HTR4 SAMD11 KEL CPZ SLC18A3 FAM120A GLP1R DUSP26 ANKRD29 MAP3K14 VPS37B SLC25A3 CAPS2 F2 BACH2 RPA2 TSPAN14 LRRC2 NWD2 GDF3 GCHFR SYBU KCNK1 CHAC1 LCAT EEF1B2 GMPR MTNR1A DNAJB6 BTG4 NFKBIZ QSOX1 GAPDH IRF7 POMGNT2 PTPDC1 ZRSR2 TULP4 UBE2J2 FBXO22 MCUR1 C1QA UBFD1 PASK SCPEP1 ASAH1 ABAT INHBA FN3K SKA3 DMAP1 ARG2 TTK ABCF3 NSMCE2 ATG7 SHE RABL6 EPN3 BCLAF3 CTSZ PEBP1 ZNHIT6 HPS1 HIBCH FAM193A TM7SF3 CORIN EXOSC8 ETF1 SNW1 GBA2 TAF1C CCM2L HAUS1 MPC2 EAF2 LSAMP RUNX2 SLC7A9 SPI1 GMEB2 MRS2 DDB1 REM1 FAM171A1 AMDHD2 SSB RNF169 BCL2 XRCC2 OLFML2B FAM43A ZC3H15 ORC4 RHBDL3 EFNB2 PTCD3 B9D1 PKP3 IL2RG LPAR1 LIPC CAST TSPAN10 KLHL33 SLC2A13 GEMIN2 PANK4 WDR12 BSDC1 RPS26 NPFFR1 P4HTM PALMD SFRP2 ATP6V1G3 SYNDIG1L INCENP SGCB CLIP4 IL31RA QNG1 ATAD1 IFNAR1 IHH MBTPS2 HS3ST1 FAM149A POPDC2 SRP14 HIBADH SLC1A4 SGMS2 PTGR3 PCMT1 PHB2 MIS12 TBC1D13 DENR PTGFRN FBXO41 ANKMY2 CC2D1B OSGIN1 HBM HABP4 NEIL2 HNRNPD PATZ1 SRSF1 TMUB1 KCTD9 BASP1 CHD1L IDNK SNX12 GAB3 AARSD1 ZER1 SLC52A3 GNPTG AP5Z1 YWHAZ PUS7L SRSF10 IGFBP1 PUSL1 BTC ARK2C RALB HOXA5 AZIN2 RIPK2 CRNKL1 HVCN1 PNPLA4 RDH10 DALRD3 TMEM98 ESAM MSL3 SNX7 CPM AP1S2 MKLN1 MMP11 PIGB BORA NECTIN3 ARRDC4 SSTR1 C8G CCDC148 FDFT1 HTR5A CERS2 RFTN1 HELLS MAPK1 SOX8 HERPUD2 MAP7D2 SC5D BATF3 POLR2J PRRC1 TMEM150A PGR SLC35E1 PFN2 TEX264 ATP4B ARFGEF3 PAIP1 P2RY6 SYCP3 DOK5 MAB21L3 ANKDD1A CCT2 RBPMS2 INTS11 RPS6 RPS7 EGFL7 SCCPDH RHOF NKX6-3 SYTL3 HJURP LRWD1 CD81 DGKE GPR87 LHFPL5 EHF MEI1 TMEM116 SMPD1 UTP4 BCL7A BMP2 COX15 ROGDI UBA5 CASP9 NTHL1 KCNK17 GARNL3 FAM89A STC1 PNO1 FBXO11 GSG1 GOT1 GPT2 SSU72 LEO1 TREM2 NEU2 CALD1 SH3BP5 TSPAN3 MRGBP PCMTD2 MEAK7 TMEM41A KIF23 MYCN RSL24D1 CEP15 TPT1 ITGB3BP B3GNT7 VWA5B2 MAP2K4 SRSF6 FKBP6 ORC5 MYL2 NEFL RAB11B PYGO1 FBXO45 NDC80 HBA1 KLHDC10 NOXO1 SENP6 SPG21 XPA IFRD1 GDF10 ADM RIMS4 MREG PODXL2 SRA1 ETNK2 KNG1 VOPP1 MMADHC VCF1 GDF9 CADM1 RBM38 UVRAG TOPBP1 UBE2V1 GSKIP MANF PIK3AP1 TOPORS GET4 GSR SHLD2 EVL ERGIC1 RPL27 WFDC1 VEGFA B3GNT2 ST3GAL4 CACHD1 SLC25A34 DONSON EFCAB5 NRSN1 HEY1 MAP1LC3B SRM PRMT7 ITIH5 PHF6 VPS36 DMTF1 CD80 THOC7 RHOC SELENOI PIGA PTHLH RNF170 RPL9 RGS20 URM1 DRD1 NAA25 RAB11FIP4 COMTD1 ARL4A RFFL KCTD8 AQP3 MLLT1 HDLBP MED19 NUP155 KCTD20 GNL2 ATP5F1C CYP19A1 GDPD5 HDHD3 GINS1 BFAR TC2N RNGTT KAT7 ATP1B3 TNS4 SERPINE3 INTS13 CA8 NUCKS1 WDTC1 VGLL1 ZBTB10 VRTN CMPK2 UHMK1 LPCAT2 RBM43 SUV39H2 SLC31A2 JMJD8 SLC4A11 RPL5 PTGDR FOXL2 RHAG SLC25A47 TSPAN13 ASPSCR1 GPN3 IRF2BP2 SARM1 USP14 VGLL2 PTGER3 PEX11A RPL23 AMIGO2 NSUN6 UCK2 PDXDC1 AMER2 RAMP2 GADD45G NAB1 LBR CYCS DRC9 USP48 CD4 MAPDA UFD1 NUCB2 MTG1 NPRL2 DAP3 AIFM2 TRMT10C SLC30A4 SCARF2 ADPGK SLC35C1 GCN1 FITM2 LRRC42 MICALL1 NPC2 ENG CAV2 PTPMT1 MGLL SNX3 RNF180 CEP164 SCAF8 IP6K1 GATA4 COL9A1 SQLE PRRX2 SYNPO CD8B SOCS3 LIG4 GNG10 ATP5MF SOAT1 HNRNPAB SPATA6 NCK2 FGL2 PHF11 YBX3 PLPP3 RUNDC3B GCAT CCSAP QTGAL ORAI2 MYBBP1A ZFYVE19 NTAQ1 ATG10 SETD1B KATNB1 FRRS1 USP40 FBXO3 RPS4X STYK1 TANK LARS2 PRRG3 ASNSD1 MED14 MDH1 RALA SLC16A14 BAMBI MAEA USP42 IGFBP4 IGFBP3 DCTN4 BMPER AK4 CD151 TUBGCP4 CLIC4 NSL1 DOT1L SELENON OLFML2A CFAP61 AKAP1 RAB32 PDCD4 GALR3 COPS3 ACOT8 FAM53B MAD1L1 LY6E SRPX SAMTOR DSTN LMCD1 SLF2 TMEM106B ATIC PPM1E PPP1R3A ID3 DARS2 NUP54 NR1D2 CEP63 COL9A3 PSMA3 SUFU SUPT3H RAN RFC5 TMEM86A RASSF7 MRPL3 CCDC83 KIFBP PSMG2 TAF9 FNTA SOCS1 NCOA5 LRRC49 SLC30A1 MSMO1 RP2 UBXN2B LSS XK TXNDC12 IL7 SLC39A14 GPA33 ZBTB20 ASB5 ATP5MC3 SLC3A1 MAP1LC3C NEXN IRAK4 MMACHC SF3B1 TXLNG

Column: Table3.XLS-Sheet5_F5vsF4_743DEGs-Gene
Caption: Click here for additional data file
Genes (739): MAPK1 NTHL1 PEX7 TSPAN3 WWOX THAP12 ACBD5 MAEA MBP ECHDC2 FRS2 SUDS3 HMG20A TEX264 ENG TMEM203 SAP30L PRIMPOL SLC35F2 SSTR1 INHBA PI4KB DNAJB6 GGA3 PCMTD1 ZMYND11 AASS INTS13 RNF169 ZNF319 TMX3 RAN JMJD6 RMDN3 ST14 KAZN GATB ORAI2 VDR FBXW8 FRRS1 QSER1 FHL5 KAZALD1 KAT7 PPHLN1 MOCS2 DTNBP1 WAPL PINK1 MFSD12 PPARGC1B DCN VEGFC FGL2 ANP32B PLEKHM3 TRIM47 SKA2 BMP2 TMEM86A TMEM144 MDFIC BSPRY SLC35E1 GTPBP6 ANP32E NARS2 WBP2NL MED4 ASPSCR1 FOXN3 ARL4C G3BP1 GATA6 EXOC7 HIGD1A NUB1 BACH2 PSMD5 LDLRAD3 ZNF704 SGCB CADM1 UTP25 UBE3D RFTN1 SH3GLB2 TRAPPC13 ENTPD5 MYNN RNGTT SYAP1 CUL1 CCPG1 GPA33 RCC1L ENTPD6 RAB22A TWIST1 TEDC1 TAGLN TAX1BP3 EIF4G2 WRAP73 AQR STX17 FOSL2 ELP2 RABL6 CYB5R3 RBFOX1 AACS UHMK1 VPS37A CSE1L NAPEPLD GATAD2A SELENON ADPGK SRSF6 VWA1 SH3BP5 ARRDC2 MAN1B1 ITGB3BP NIBAN2 IMPA2 SPATA2 ZYG11B NFE2L1 GXYLT1 BRI3BP IFT56 HTR1B LAP3 BROX NR1D2 COQ7 LRCH3 TRMT10A NUF2 CYP46A1 KCTD9 TTK COPE EFCAB10 PIK3AP1 CREG1 COLEC10 CMTM6 PDLIM7 RNASET2 COBLL1 TSEN15 IP6K1 SLMAP ATG13 DNTT STC2 OTUD3 KCNK2 NBR1 ATG4B SKIL NUBPL RBM33 ATR TTLL11 BCL7A FAM114A1 MSRB3 SUV39H2 ARL6 STX8 BSDC1 NARS1 MSL3 ABHD12 CAAP1 MINDY2 GARNL3 SARAF CTSB TBC1D16 NRIP1 MED14 MTF1 USB1 ILDR1 PASK XRN2 SLC1A4 IRAK4 SOD3 RBM25 RUNDC1 CEBPD BEND3 WDR43 CENPU CHAF1B CFAP58 SF3B3 CLEC19A PLEKHA8 THOC7 DGKE HPDL TC2N UBC CALD1 GSK3B FAM89A SPRED2 HSPBAP1 ZRANB1 CCNA2 QKI ARL5B CFAP161 ZNF518B COX15 PNLIP HSD17B12 AK4 ATXN1 SUFU DTHD1 IGFBP3 SCAF11 SRSF1 NNT KIAA2013 FAM177A1 ABCA3 SEMA7A FGD6 SRPX USP48 ZBTB10 ZC3H15 SAAL1 SPATA46 R3HCC1 SH2B2 WASL LSP1 L2HGDH CRBN CATIP HDGFL3 JAM3 GCHFR TLR7 TTYH2 NCLN NUCKS1 MINDY3 LDLRAP1 FAM184A PCGF6 FHAD1 PTDSS2 SGMS2 CDCP1 HOXA1 DNAJB4 C2CD2L OGFR GJC1 SLC35C1 SNX19 PTGR3 EIF3L ANKRD10 PPM1D NAMPT F2RL1 PYCR1 RERG FAM91A1 ARFGAP1 ATP1B3 ROGDI ATPSCKMT MAGT1 SPCS2 AGA CREB3L2 DUSP1 LPL DDX20 APOOL RNF43 CCN2 YBX3 FBXO3 PIANP TMPO BICC1 SLC35B4 METAP1 ADCK2 TTC39C CCND2 VAT1 GPR161 PSAP POU2F1 MEF2A INPP5F VTA1 VPS37B ISOC1 MEAF6 BASP1 GJA1 SLCO3A1 PTGER3 ZBTB34 BORA SUMF1 MFSD11 R3HDM4 ZNF207 UBE2Z MIEF1 EEFSEC ZBTB43 ANKZF1 CNOT7 SNX30 WNT6 PEAK1 MIF4GD ZDHHC7 PPME1 MCAT STXBP6 PGS1 SGPL1 SLC7A5 PAIP1 USP3 GFRA4 QSOX1 TSPAN14 DOK5 GCN1 RBM43 TOPBP1 MMADHC LBR RNF149 IL6ST KIAA0408 CLIC4 DNAJC21 CINP LCLAT1 TRIM25 RAMP3 UBE2G2 FAM171A1 CCDC80 MED31 DESI1 FOXO1 CCDC126 EPHX4 TMEM115 PDPR GTF2E1 SLC40A1 UBE2T STK11 CEP43 ASPH TFDP2 RELL1 KLHL26 DDX59 ARHGAP18 CNMD GRPEL1 PCID2 DCAF6 NPNT NOVA1 SLC35B2 PTDSS1 FUT8 ZFP64 IPO11 GTF2E2 GDPD5 PDLIM1 GARRE1 GPATCH1 TBC1D13 DAP DNAJC16 MRAS CHMP5 KARS1 SETD1B RPN1 NANS SLC30A4 NOP16 SELENOO WHRN FGL1 RBM41 PLEKHA1 NOLC1 SEH1L B3GNT7 SFRP4 LNPK UBAC1 CASK TMEM200A DDB1 CCNI RIOK3 GORASP2 IL10RB IFT81 YWHAZ HRH3 KLHL18 IFNAR1 USP14 TANK MCRIP1 MB21D2 STAC MEAK7 GABPA PIGQ RP2 BFAR PHF19 PANK4 CAV2 GALK2 ETF1 GET4 PPM1E TMEM123 GNS SLC16A10 ANKMY2 BAG5 GALNT7 BARHL2 SLC52A3 KIF23 MPHOSPH8 GPI PODXL2 BRF1 DNAJC10 PPIF LETM1 SETBP1 C1orf159 MYOD1 SC5D TGFBR3 TRADD PAFAH1B1 FECH HPCA SLC35G1 HM13 WFDC1 LMAN1 RIN2 LTA4H HECA SH3BP2 DCK CDC42 DNA2 P2RY1 IGFBP1 ZC3H12A UBXN2B SCAMP3 SPTY2D1 TVP23B YIPF4 TOR2A NAA25 ODF2 B3GALNT2 AQP4 MMD PUDP RASL10B UMAD1 TM7SF3 IFT122 ACOX3 IGFBP4 FGG LRP11 PMM1 CYBRD1 ACOT9 SURF4 DCTN4 GMEB2 GREM2 PIGG PDCD4 FAM234B FAM222A COLEC12 CLUH MMS19 PIGH YDJC RPL35 DCBLD2 ZNF839 EIF2AK1 MOB3C BTBD17 SLC46A2 PCSK2 RFNG CRLF3 AGK NXN NIPA2 IQCB1 BRMS1L B3GNT2 DMTF1 SKA3 SMO ANAPC1 PNPLA2 CDR2 CAT NSL1 NADK2 PLPP3 RPL23 RBM26 ASB9 TMEM106B SLC18A3 TAB3 MAD1L1 LRRC40 BUD13 CDC73 IDNK SAMD13 ATP5F1C SMYD3 CYLD DDOST CUL5 SREK1 FANCA HDLBP SLC10A7 ZNF512 MCM2 PPP1R21 GPD2 CNR1 ZMPSTE24 VPS36 TMEM174 LRRC58 KLHL11 HSPA13 TOR1AIP2 MAP7D2 EIF5B CACHD1 UTP4 NEDD1 TMEM64 PUS7L RBMS3 TRIM59 SIK3 MYC MIGA2 COG7 CKAP2 PGRMC1 CYP4V2 SOCS5 CD74 JMY SHISAL1 RUSC2 GOLGA5 CLCN6 GPT2 GAREM1 CDKL2 ARHGAP28 TRAPPC12 HAGH DDRGK1 FAF1 CCP110 NFRKB PDHX PARD6G SLC30A1 HDHD5 RAB31 DHCR7 GLYR1 ZBTB21 FIG4 PARG TXNDC5 PABIR1 SETD7 RPA1 MTFR1 EIF2D ACTR5 HNRNPD GOLGA1 CERS2 NPEPL1 GUSB TMEM65 PIAS4 NDC80 TDRD7 GK5 SLC45A4 MTCH1 SLC12A9 OSMR CNOT4 SLC46A3 ABCB7 EXT2 SOAT1 CDC45 C1QA DUSP10 SAMTOR BRIP1 CPLX1 IL1RAP ADA SAP30 NUCB2 UGDH SNRPC HPS4 ITFG2 GIN1 EXOC3L1 GPR63 FBH1 ADHFE1 FAM184B FAABTP EIF2S3 PEBP1 ARRDC3 GOSR2 FAM193A IRAG1 DDX49 ZBTB33 CASP9 PDXDC1 RPAP1 WWTR1 NEXMIF CCDC117 FRZB TMEM165 STAR NCAPG2 HIC1 NCBP1 SRM CDC50A CCNYL1 NAB1 LMBRD1 TLR3 TP53INP1 VAMP7 CD320 PTGFRN RPN2 SHISA9 DPH7 HMGCR INIP LPCAT2 OXTR CARHSP1 HECTD2 UBR7 SLX4IP NME5 STON2 ANKS6 NR1H3 BBS4 CLDN34 JCHAIN TRRAP CDC7 RACGAP1 RPRD1A DTL SH3PXD2A CYP19A1 PARP12 SMC6 SORD RAB11A XK CASP3 GPRC6A DET1 AMDHD2

Column: Table3.XLS-Sheet6_F4vsF3_504DEGs-Gene
Caption: Click here for additional data file
Genes (496): ELP6 UNC50 CRKL SBSPON MIDN TSPEAR HMOX2 VWCE SLC35F3 HOXA3 BID FBXO30 HSD11B2 COLEC10 CCDC92 ASPHD2 CBX4 TMEM170A WIPI1 CHST3 FPGS EXOSC8 LTA4H CTDSPL2 HOXC6 DOK7 DTX2 PEBP1 BAIAP2L1 RAB43 MRPL39 ZNF385B TTLL1 SNX7 B3GNT2 AGK PPHLN1 MFSD2A UBE2T PAQR3 DMRT2 TWSG1 HPGDS TUBGCP4 FRRS1L PNKD CNR2 RUSC2 UMOD RSRC2 UBN2 EMP2 PPP1R21 SRSF10 ATP6V1G3 TMEM35A CD80 MLF2 NDC1 NTS SUMO1 PDLIM4 JCAD RACGAP1 CEP55 IL10RB SVEP1 IRAG1 TVP23A STK17A ARF6 CEBPB GTF3C6 CHGA RBMS1 OTOS ZDHHC20 MCRIP1 N4BP1 RSU1 GUF1 RASSF2 AP1S2 KCTD9 NACC2 WWOX AGR2 FAM120A PDCD10 HSD17B1 SIRT6 FST SYNJ2BP SLC10A4 CMKLR2 AGFG1 ZNF706 AQP9 STC2 MVD HABP4 SLC35F2 TMBIM1 ALDH7A1 CLRN2 IFT81 GGA3 BAMBI PPID TAGLN CFAP161 APOOL ITIH5 SCAP COL8A1 CBLN2 FBXO8 SHE DAG1 PHF11 ERCC8 MYOD1 TDP2 CISH MYCN PIGS AIFM2 RASL12 THAP5 PRKAB2 LIMD1 TMEM259 TRAF2 TAF9 MYBBP1A HSPBAP1 XRN2 LHFPL4 KLHDC10 MXRA8 EPSTI1 SLC2A10 ZBTB7C SASS6 SLC49A3 GPR68 IFT56 MCAT FGF12 CD8B EMILIN3 DCN CTSO HIGD1A CATIP NARS1 GPHN LBH CCDC126 FAXC SIL1 ADAR DOK3 OGN LHFPL2 SOD3 FGD6 DCP2 FAM181B CDPF1 SNX9 BARD1 FN1 HELZ SPON1 RSL24D1 SETD4 IL31RA TMEM203 ORMDL3 KLF7 CETP TSPAN5 BRMS1L HMGXB3 JMJD4 GPC5 SLC67A2 CEP20 POLR1B THNSL2 TRMT2B PARN FRZB AQP1 FAM8A1 PLEKHA3 LAMTOR3 MICU1 MELTF SH3BP2 PDHA1 FANCA SYT7 ARFGEF3 HGSNAT ARPC3 TASP1 DNTT TFPI2 SUN1 CCDC77 IMPACT UPP1 PIK3R4 TXLNG EIF2S2 FOXN1 PLEKHG5 RAB44 NFX1 SRI GATM IL20RA ZFPM2 POMGNT2 MBTPS2 NNT SLC1A1 MPP1 HECTD2 IRX4 ANKZF1 MTCH1 PDLIM1 CEP15 DYNLL1 MPV17L2 HOXA5 ZBTB21 POLD3 ASNSD1 SPCS2 TMEM177 CNST ADPRM ACSF2 CNTD1 GTF3A OCSTAMP EVC2 CMAS PIAS4 DOK5 GOSR2 AZIN1 NPC2 NUDT5 RNPC3 SHQ1 WDR12 RBM18 DGKQ KAT7 GAPVD1 ADNP2 TSPAN13 TERF2IP PSKH1 QPCT DCAF6 GYG2 TESK1 NHERF1 MED1 ASMT RPL12 CTSZ RAB11FIP3 METTL13 RNFT1 EIPR1 KIAA1549L GPI ZNF207 CD151 HAUS1 PID1 DNAJC21 ALKBH3 VMA21 CCDC80 CCNE1 NARS2 SFRP1 CLCF1 KIF14 CTSD CYB5D2 MBP BORCS8 AMBP THAP12 PPIA RAMP2 FNDC1 MTX3 DDAH1 NUP58 WHRN CYP4F11 MOCS2 ADNP KCNK5 WRAP73 PTGR3 GPR63 HSDL1 LSP1 SUDS3 GAPDH AGPAT5 SLCO5A1 NABP1 ARHGDIB TXLNB CD74 TGIF1 PPP1R15B GDI2 FOXN4 GLIS3 MRPL57 TMEM144 PHYH YEATS4 RPL23 PALS1 RAB11FIP4 NFU1 CCNL1 EPM2A COPE SPHKAP TLR7 HOXB3 RNF123 KLHDC2 METTL2A CNTF UBE2B RCOR1 CDK9 ENG FKBP6 HSPB1 TCOF1 MYCL KRTCAP3 RBM34 CHST10 SMARCAL1 HDAC11 ASPM DHCR24 CACNG3 ANAPC2 FIBIN MPHOSPH9 ATOH8 OLFML2B FAM3B NKX2-3 OSGIN2 ABCF2 TDRD7 SHISAL1 AAMP RRAD MRS2 VWA5B2 TGFA ADGRG1 ING1 HNRNPH3 MRPL33 PTS KCNIP2 MTBP AQR UBXN2A FOXL2 ALYREF HRH3 HMOX1 EIF1 GSS PCIF1 GPR157 RB1 IRF8 WDTC1 CNR1 PRTFDC1 TNFRSF13C ANOS1 HIBCH HEY1 TRAF3 ARIH1 CYBC1 JAM2 MN1 POLR3H YWHAE DYDC1 BFSP1 ARL4A ZFC3H1 MTX2 RUBCNL APOBEC2 TCP1 PEX2 MVK RAD23B GLOD4 RAB28 PTGFRN IL18 RIMOC1 WBP2NL CCDC170 ABCB10 CADM2 PSMG2 GEMIN2 ZNF770 TRABD RPS23 PHAX LNPK DHDDS KLHL18 IQCH TBCK INTS9 EIF3H BRD7 RAB2A ROS1 MELK CNOT10 IQCE NEFL SYNPO WTIP CEP85 RSPH1 MSMO1 ERCC3 SH3BGRL2 HNRNPD TNNI3K SMYD1 RPL35 VAC14 MEST MRPS14 FCSK AQP3 HELLS PPM1E RMDN1 SSPN DCAF17 TAF4B NANS DALRD3 ATG3 TAX1BP1 QNG1 IFRD1 ZAR1 DLK2 ATP5MC3 PDCD6IP BTAF1 FDFT1 DISC1 FGF19 CDC7 NKIRAS2 ASB9 FAM171B C11orf87
